Paper: PMC5080630
Source: Rummagene, which extracts columns of genes from supplementary tables. Genes are given as human symbols even where the study used another organism, and not in the table's order.

Column: srep35807-s3.xls-List_of_DMRs-ID
Caption: Supplementary Table S2
Genes (41): LHX2 FZD5 ONECUT2 MBD3L5 UST HOXC13 SATB2 ERICH1 H4C6 TFAP2C PCDHB3 PAX9 ADGRG1 ZRANB1 PPP1R12C GATA3 PRDM13 PLCG1 EVX2 PDX1 ATP6V0A1 RPH3AL ZNF577 TUBB6 PAX6 PITX2 NKX2-5 HOXB13 HOXD8 OR6N1 HOXA9 MNX1 TBX15 CFTR POU4F3 LHX1 PENK OR2M2 DMRTA2 FOXD3 PCDHGB7

Column: srep35807-s3.xls-List_of_DMRs-POSTION_RELATIVE_TO_KNOWN_GENES
Caption: Supplementary Table S2
Genes (28): CD302 PAX9 HOXD3 FEZF2 PDX1 OR2M2 CTAGE15 FZD5 TFAP2C CFTR H3C6 H4C6 HOXC13 GATA3 H2AC14 GHSR HOXD8 OR6N1 TUBB6 ATP6V0A1 HOXA5 MBD3L5 PLCG1 PENK PRAC1 SIM1 PRDM13 PCDHGA11

Column: srep35807-s3.xls-List_of_DMRs-Unnamed_10
Caption: Supplementary Table S2
Genes (30): EVX2 PCDHB3 OTX2 ERICH1 ZNF577 PAX6 UST LHX1 PCDHGB7 NKX2-5 ONECUT2 LY75-CD302 POU4F3 PPP1R12C PITX2 OSR1 RPH3AL HOXB13 MNX1 H4C6 DMRTA2 LHX2 FEZF2 SATB2 HOXD3 HOXD10 ZRANB1 ADGRG1 H2BC14 TBX15

Column: srep35807-s3.xls-List_of_DMRs-Unnamed_11
Caption: Supplementary Table S2
Genes (10): HOXA10 HOXA4 PCDHGA10 ZNF649 FEZF2 LY75 ANXA2R PCDHB2 HOXA6 PRAC2

Column: srep35807-s2.xls-List_of_Peaks-ID
Caption: Supplementary Table S1
Genes (89): STK24 PLPP2 HOXA5 CLEC11A EIF4E1B AMBN UST PENK SIX6 H4C6 CD1C TBX15 HMX2 PPP1R12C SIM1 ZRANB1 FOXD2 SINHCAF MBD3L5 KRTAP9-7 ERICH1 HOXA3 MNX1 LY75-CD302 ITIH5 TMEM97 HTR2C LHX8 DMRTA2 PAX6 ACR FZD5 GABARAP GATA6 PDX1 PCDHGB7 PRDM8 ZIC1 OR11L1 HOXA2 MLNR HOXA9 NKX2-5 ADGRG1 EVX2 OR4F5 CTAGE15 PLCG1 LHX2 PAX9 ZC3HC1 PITX2 TLX3 FOXD4L6 HOXD3 OSR1 OTX2 SATB2 PRDM13 ZNF577 AIM2 GATA3 ONECUT2 RPH3AL ADNP2 HOXB13 TFAP2C PAGE2 TUBB6 H3C6 TAL1 HOXC13 HOXD10 LHX1 ATP6V0A1 HOXD8 GK2 POU4F3 OR6N1 SPATA31D4 RADIL WBP1L FOXD3 OR2M2 VAX2 PCDHB3 GHSR CFTR FANK1

Column: srep35807-s2.xls-List_of_Peaks-POSTION_RELATIVE_TO_KNOWN_GENES
Caption: Supplementary Table S1
Genes (50): AIM2 ADNP2 HOXC13 FANK1 GHSR ITIH5 H2AC14 TMEM97 OR11L1 PRAC1 H3C6 SPATA31D4 TLX3 PDX1 ATP6V0A1 TFAP2C CD302 PENK H4C6 GATA6 GK2 HOXD8 KRTAP4-7 OR4F5 PAGE2 HOXA5 CFTR PCDHGA11 ZC3HC1 FZD5 OR6N1 HMX2 OR2M2 HOXA2 CLEC11A PHF23 HOXD3 SINHCAF AMBN MLNR TUBB6 PAX9 FEZF2 CD1C MBD3L5 CTAGE15 PRDM13 GATA3 SIM1 PLCG1

Column: srep35807-s2.xls-List_of_Peaks-Unnamed_8
Caption: Supplementary Table S1
Genes (46): BARHL2 ZRANB1 VAX2 WBP1L LY75-CD302 H4C6 PCDHGB7 OSR1 PRDM8 FOXD4L6 HOXB13 OTX2 PCDHB3 PAX6 ZNF577 DMRTA2 KRTAP9-7 EVX2 HOXD10 NKX2-5 H2BC14 GABARAP ACR ZIC1 FEZF2 RPH3AL LHX2 ERICH1 EIF4E1B UST HTR2C ADGRG1 TBX15 PPP1R12C STK24 MNX1 SATB2 LHX8 ONECUT2 RADIL POU4F3 HOXD3 TAL1 SIX6 PITX2 LHX1

Column: srep35807-s2.xls-List_of_Peaks-Unnamed_9
Caption: Supplementary Table S1
Genes (14): PRAC2 PLPP2 FOXD2 HOXA6 PCDHGA10 FEZF2 CTDNEP1 HOXA10 HOXA4 CDKN2A PCDHB2 ZNF649 ANXA2R LY75

Column: srep35807.nxml--ID
Caption: The determined cutoff value, sensitivity and specificity for each candidate biomarker are shown in **Table 3**  Performance of MS-HRM assaysMethylation LevelOSR1SIM1HOXD10HIST1H3EHOXD3GHSRChr1(q21.1).AHOXB3/HOXB4Chr6(p22.1)HIST1H3G/HIST1H2BIOTX2LOC648987HIST1H2AJ/HIST1H2BMHOXA3HOXA5
Genes (9): H3C6 SIM1 OSR1 HOXD10 HOXA5 GHSR HOXD3 OTX2 HOXA3

Column: srep35807.nxml--Unnamed_4
Genes (6): ANXA2R HOXB3 SIM1 CTAGE15 H2BC14 HOXD3

Column: srep35807.nxml--Unnamed_5
Genes (9): HOXB4 HOXA5 H3C6 OSR1 H2AC14 HOXD10 GHSR HOXA3 OTX2
